Source: Rummagene, which extracts columns of genes from supplementary tables. Genes are given as human symbols even where the study used another organism, and not in the table's order.

Genes (1852): SLC3A2, URGCP, RBM47, H2BC5, ITGAX, CYSTM1, MCM4, CCNK, CCNDBP1, HIF1A, FOXP1, RNMT, TSPAN32, SVBP, ZNF831, TSPAN18, MID1IP1, TUBG2, PRPSAP1, ZDBF2, UPF2, MAP3K20, ANXA2R, KIFC2, ARL4A, MRPL22, COCH, STK39, TNPO1, KDF1, PVRIG, ANTXR2, H2AC21, EOGT, FCER1G, EIF2AK2, IFFO2, SERPINF1, TLN1, SUSD4, ROGDI, STRAP, DHDH, ITGB1, SLC35A2, PLCXD1, ESRP2, USP3, ZFP36L2, RIMS3, FGR, PLEKHA7, AGR3, RAB33B, KIAA0408, SLC4A1, MAF, MBTD1, IFIT3, UBE2H, NCF1, CDC14B, RAB29, CATSPER1, TLR8, INF2, IQCC, PARP2, TAX1BP3, DDIT3, RENBP, NCOA1, ABCC3, FURIN, PABPC3, CFAP20, C17orf58, PTPRC, STAT1, CEP112, TWSG1, CCM2, CD53, FEM1C, MARCHF6, PAK1IP1, MTCP1, C19orf12, MACO1, JADE2, OCIAD2, RNF213, IL18R1, ANKRD36, WASF3, INKA1, FAM91A1, ARPC5, TGFBR3, RNF10, ANXA5, TMEM116, CBLB, CALM1, TXNIP, ZNF326, UBA7, SRBD1, CCDC92, KDM4B, BOP1, SPATA2, BMPR1A, BLOC1S4, HES4, BAG4, FARS2, NSG1, RBP7, H4C2, IFI27L2, SLC1A5, F12, PLEKHF1, FCGRT, NUDT18, CBLL1, SEL1L3, GNA11, MRI1, CEP170, MPZL3, ARHGAP30, RAI1, COL6A1, HROB, H2AC8, OSCAR, TCL1B, POP5, TRAPPC1, IER5L, HPS6, GAB2, KIF2A, SCX, TFG, NKG7, FUBP3, WBP1L, ENDOD1, CPQ, EFHD1, RGL4, TRAF3IP3, ICA1, TET2, VAMP3, TAGAP, ING3, DKC1, SLTM, MRPL20, AQP9, RAB7A, FTO, SPAG1, MTF1, VWF, TIMP2, ACTN1, H3C10, SERTAD1, SELENBP1, ZBP1, EEF1B2, LST1, SLC23A2, MBP, DNTT, DENND6B, OAS2, HIVEP2, VRK3, DAB2, ACSBG1, MDFIC, IFNGR2, RHBDD2, FAM170B, LONRF1, TCN2, HK2, IL1B, MARCKSL1, SCPEP1, COQ2, PDLIM7, MBNL1, BLVRB, PELO, ITM2A, DCAF4, PELI1, LNPEP, CLIP4, HSPA6, PPBP, PRF1, FAM209A, PTP4A3, FAM53C, BCL7B, ADGRE2, ADM2, DTD1, ADM, ARL6IP5, P2RY2, MRPL15, ITGB5, IGSF9B, CA4, CA1, H4C1, SLC9A5, ACACB, BMF, MPZL2, CENPK, SRSF8, GPR3, ARHGEF16, C12orf75, GMNN, H3C3, SLC30A1, RAB2A, M6PR, KPNA2, PHLDB3, TRIM38, FPR1, DYNC2I2, TENM1, MAT2B, RBL2, PGGHG, CXCR4, ZBTB22, SLX4IP, DNM3, LAG3, ASIC1, HBA1, ZCCHC7, MYLK, CIPC, DACT1, STYX, EPCAM, ANKRD53, KAT2B, ACSL3, GBP2, FAM20C, KCNQ2, ZNF483, RASSF1, FBP1, CFD, CDK11A, IL10RA, PCED1B, CHM, CTSZ, SNAP23, TMEM176A, IMPA1, JUNB, DNAJC3, ATG14, SLC31A2, TSPYL2, C6orf136, EVI2A, TCEAL9, ANKRD36C, GCAT, SGK1, CAMK1, RBBP8, CTSF, SYAP1, RAB27B, BUB3, GP9, DEAF1, SP110, STXBP3, UBAP1, DLG4, SLU7, IFTAP, ETS1, TOM1, MCOLN1, TPST2, CCR1, H2AC25, LY9, ITSN1, DENND4A, CORO1B, RUNX1, PPP2CA, HOOK2, SEC14L5, PPM1B, TUBA4A, ATOSB, TLE2, H2BC11, MTARC1, BOLA2, ADAM10, JAKMIP2, ERF, NUP50, SPMIP8, BLK, SRPRB, SH2B2, BCL2, LILRA3, RGS18, OSGIN2, FCRL3, CDKN1B, CXCL5, DNAJC13, RRAGD, MS4A6A, TMEM125, SERPINE2, UBAC2, RGS1, SLC7A7, CDK7, SLAIN1, SOD2, CYB5R1, MAFG, MCM2, TREML1, FCAR, RHOQ, VENTX, ELOC, SUSD3, TP53BP2, SH3BGRL2, TFEB, GPCPD1, DAPK1, ATP1B1, GRB2, SHTN1, LRIG1, BSDC1, ELP4, EIF3B, CDC42SE2, RNF130, SYNE3, ZDHHC9, SPATA2L, PRC1, LIX1L, LMNA, PLXNB2, ARFGEF2, ZBTB14, LTBP4, PRRG2, B9D2, PPP1R18, GALM, TMEM33, CA5B, DUSP16, RIPOR2, PLAA, CD1D, PRPF40A, RIPK3, SYTL2, CYBB, PUM2, EZH2, KMT5A, SLC25A24, SUCO, ZDHHC7, TMEM176B, HCAR3, MT1F, GDPD5, PRMT2IP, CRY2, ADRA2B, LY6E, HNRNPU, LILRA5, NR1D2, MTFP1, FPR2, NLRP3, ZNF618, IRF6, NFKBIB, RELT, ELL, RNF214, ZNF292, LDB2, TRABD2A, CYC1, GUCA1B, PLK4, NEU1, SMIM13, HAMP, TRA2A, RPRD1B, RAB4A, CCL3L3, LILRA2, FXYD7, ANK1, CTTN, CTC1, MEIS1, ARHGAP27, PATJ, CLEC16A, CD44, CD68, REL, CDS1, DDX39A, SLC25A37, ARHGEF37, MBIP, PAICS, SREK1, AKAP7, RABEP1, HCK, PPP6R2, RASSF2, RHOB, TP53I3, TMEM140, OTUB1, DGKA, FBRS, ERBB3, FASTK, VCL, SLC25A36, MST1, ABHD17B, ZFP90, FCGR1A, IRAK3, EDEM1, SLC26A11, ZFP36L1, SLC15A3, TNFAIP2, KLRD1, GALNT3, PAOX, PIM3, MTO1, ZNF185, SF1, MAPK13, SNRPA1, ZHX2, ARRDC5, MEOX1, DECR2, CSNK1D, SIAH1, GET4, ST6GAL1, HBA2, MTMR11, KIFC3, EGR1, EGR3, FCRL6, KLHL22, EEF1A1, SCGB1C1, PYHIN1, CXCL16, ACVR2A, PPP1R14B, GRAP2, TRIM5, SELL, RAB11FIP1, GASK1B, MPL, SELP, MYCBPAP, EBLN2, TSPAN4, ADRB2, CREB5, BCL11B, DNAJC30, FSCN1, ZSWIM5, S100Z, G0S2, TKT, CR1, SMPDL3A, SAR1B, TGFBR2, KLF12, NOAZFP, CREG1, YAF2, RPA2, ANKRD13D, LCLAT1, SETDB2, LY6G5C, CHST15, MROH6, KIF20B, MASTL, CIBAR1, RB1CC1, ABCC4, NXPE3, GZMK, YBX3, CXCL2, FLNC, NEDD4L, SLC6A6, CENPV, NIBAN1, MYADM, DBN1, H2AC17, HBE1, ATXN3, PXYLP1, FOLR3, ZNF792, FHIP2A, S1PR1, GADD45B, C4orf46, TXNDC11, NCK2, CEBPB, DPAGT1, EIF4A3, ATP6V0E1, AKAP11, KIAA1671, TMEM115, GFOD1, IFITM1, ABHD15, ARMC5, ESYT1, CDKN1C, FMNL3, ARHGAP24, ZNF18, NCKAP5, RWDD2A, PFKP, PJA1, CKS2, SPOCD1, DNAJB9, IGFLR1, NDUFAF3, BRD1, CD8A, PTPRO, ZBTB21, SEPTIN5, RALBP1, RARA, STAP1, ATF3, STOM, ADAMTSL4, PTPN14, ZFP91, ANKFY1, SUPT20H, APOBEC3G, TAGLN, ACSL1, IFRD1, KMT2E, SBF2, KLF10, ARHGEF18, RAB27A, TPM1, ZNF217, MXRA8, PIK3R1, FAM111A, TIMP1, ZCCHC8, CRISPLD2, BAZ2B, PSME4, LILRB3, TUBB6, OAF, POLR2A, DBNL, SNRPN, TMEM170B, PGRMC1, SKP1, CALHM6, RILPL1, SPINT1, YWHAE, EEF1A2, SAMD14, SPARC, PDRG1, BRWD1, ABHD5, ATP2A2, MXD1, SNX25, BMP6, CDC14A, DCK, NECAP2, JAK1, PDLIM1, ACCS, CD34, H2BC26, DCP1A, BIN3, ABCF1, ENPP2, HMGN4, CD79A, HCST, WDR90, H1-3, ZBTB9, SLC18B1, ANO6, PAM, UBE2L6, FCGR3B, ADIPOR1, WDR1, ZNF385A, RAB33A, KCNJ2, SLC5A6, NECTIN2, ZC3HAV1, CRB3, EXO5, EDN1, ZNF683, SLC40A1, CD3D, PIP4K2A, LIMS1, MIB2, SLC46A3, VNN2, A2M, SOX8, PILRA, PTPRA, ZDHHC23, DAAM1, SIRPA, H2AC18, MARCHF5, ARHGAP32, F13A1, IER5, TSPYL5, GPR65, PIAS2, SAMD3, MBOAT1, BLTP3B, MAGT1, CHUK, GIMAP8, HK3, FAM131A, PCMT1, ZBTB10, MAN2B2, PAQR7, SMOX, ZNF672, CEBPD, ZBED5, ITGAE, TMEM51, MED23, CYP4B1, TERF1, SYPL1, ARIH1, ZNF154, DMRT2, RGPD3, SLC37A4, ITGA2B, EOLA1, CABYR, PTPRCAP, EPG5, GPR162, RETREG1, PRAG1, KIF5C, NAA30, POLB, HBM, NOCT, MBOAT7, MED26, TIMM44, ABLIM1, MERTK, ARHGAP25, CCPG1, DIPK2A, TXNRD1, MYC, CFP, LEPROTL1, H2AJ, EDA, FHIT, PTGDR2, ATE1, CARD11, LCK, RO60, STAT4, CR2, TMEM200A, SAMD8, NFKBIE, AP1M1, REC8, GIMAP5, CXCR6, DKK3, MAP3K2, COMMD10, CDH23, PHF20L1, JAG2, GALR2, SAP30, CD2, GPER1, YOD1, CLBA1, MRPL13, SSBP4, CYP1B1, IFT20, TENT5C, AP1M2, NUP54, VAPA, MTERF3, TFB2M, GIMAP2, RBL1, ACAT1, HKDC1, NSMF, IL23A, PTGR3, SIRPG, MORC2, RBPMS2, INO80D, TNFSF8, MMD, SQLE, PBX1, TSG101, KLF6, FOXJ1, PPHLN1, TPRG1L, SEPTIN4, CTSD, SYNRG, TMEM63B, EPHX2, UTP15, CTDSPL, ATP6V1B2, AMY2A, PUDP, TGFBI, WWC1, ID3, IL1R2, TRAF4, MYT1, H2AC20, LGALS3BP, HCLS1, ZNF644, UBE3C, GYPC, SLC25A15, EOLA2, HINFP, ECHDC3, FUCA1, CDR2, EAF1, SETD1A, PLXNA4, CCNT1, SV2B, RASAL3, CST7, USP42, TDG, ATMIN, H3C4, FGF9, PRMT9, IL16, LRP1, ANPEP, FHL1, OLFM1, ITGAL, KBTBD6, ITM2C, C8orf76, UBASH3A, SPTBN1, RAB11FIP5, ZC3H12A, RLF, LRATD2, ASB1, FAM133B, GBP3, MAFF, CAP1, ADGRG1, TRAK1, AKTIP, PTGES, PLAUR, GABPB1, PTTG1IP, LRG1, CREBL2, CMTM7, PRAM1, AGFG1, ATP6V0B, MAP1S, TTYH3, RAP2B, BUD31, E2F3, TNFSF12, AIF1L, CWF19L2, HLA-F, RSU1, RHPN1, SLC31A1, RAB43, ZNF559, FGD2, SAXO5, PDE5A, AFDN, IL32, TCERG1, RBM39, ITPRIPL1, CD84, REEP5, TLE3, AGMAT, GIMAP7, EP300, ITPRIP, HPS3, CKAP4, NINJ2, RND1, EMC8, WDR7, ZNF165, CLEC2D, CHN2, AQP10, PI3, ADNP2, SERPINB2, ACSL5, HEATR5B, SLAMF6, ZP3, DHX8, STAB1, SERPINB6, SIGLEC14, SNX17, SNRPC, LY86, GIMAP1, CHERP, SHFL, PTPN13, CD300LF, DENND2D, PLAAT4, CACHD1, HILPDA, SLC11A1, P2RY10, KCNA3, MTPAP, CD9, KMT2A, ASPH, C1orf21, HNRNPLL, TRPM2, DYNC1LI2, H2AC6, VWCE, SAR1A, SAT1, RIPK2, STRC, RRP15, FCGR2A, ECD, CIRSR, RPL8, C2orf68, UBE2D2, FCN1, MT1X, DHRS1, EVI2B, THAP11, SRGAP2B, ABTB3, ELK4, TSPAN9, ZNF503, SYK, RRP12, CNTNAP1, EVI5L, HBD, PNPLA8, OSER1, RPL26L1, IGFBPL1, SLC35F2, SCD, NFKB2, APOE, VAV3, PIGK, CTHRC1, POLR3H, BLMH, SLC25A44, MTHFD1L, FGD4, ZNF212, CHGB, TYMP, LPAR5, DNAJA3, PTAFR, PTP4A2, FAM216A, SLC25A43, SPRYD3, TUBB1, ITK, NCF2, CCDC102A, BYSL, RCE1, EIF4G1, IFIT2, CDH6, ATF2, CCL3, IKZF5, NCAPG2, ZNF101, HSP90AB1, SYN1, RANBP2, CEACAM8, COTL1, LILRB2, PLLP, H1-5, RUNX2, FGFBP2, MICB, PLAGL2, TNFAIP8, FAM120B, NRAS, REG4, ANXA11, PPIE, MMP28, HOMER3, KCTD12, MTSS1, TRPC1, PHACTR2, ALPL, ATF5, CWC27, EHMT1, GNB2, ALAS2, LRRC25, BASP1, HSPA1B, BTN3A2, RGPD1, ZFHX3, PSMD12, ZDHHC1, SGPP2, ZNF10, GZMA, DNAJC27, PTBP2, CASP8, NFKBIA, VPS37B, ASGR1, CYP46A1, PIGA, RBM33, TIPRL, MAN1C1, FCER2, HOOK1, GBP5, COQ10A, HAGH, OSBPL8, TBC1D4, YES1, NOP16, ZDHHC11, RUBCNL, DISC1, POU2F1, PEAR1, GRN, SMAD5, YBX1, EIF1B, SPI1, KLHL18, TTC12, AIF1, PDE4B, CARD8, CEBPA, LINS1, TRIB1, DHDDS, ARID3A, APOBEC3A, TIMM23, CWC25, AHR, CDC50B, UBQLN1, HNMT, FLOT2, ADTRP, GRAMD1A, PLPP1, HBB, PTCRA, PWWP2B, DIAPH2, DBNDD1, PSMB9, CMBL, RAPGEF1, SESN2, CNST, CDK2AP1, IL2RB, RINT1, NDUFAF6, YME1L1, PHC2, DDB1, PLSCR3, NANS, PLBD1, ATF4, CASP1, ATG2A, KDM2A, ZBTB16, CXCL8, TRADD, COL7A1, ADGRL1, MORF4L1, MAGEF1, LDOC1, WDR43, TST, CELF2, H2AC4, SSH2, EOMES, GBP4, ZBTB43, KLHL24, KLHL6, ARMC1, HOPX, WHR1, LILRA6, LTBR, HAUS8, BCL6, GARIN4, ZBED3, APPBP2, TMEM88, ADAP2, CXCR2, SERINC3, NFE2, CEP95, FCMR, LAT2, CUX1, MARCHF2, CD160, UBE2L3, RAB5B, TP53INP1, TLCD5, JAZF1, NMT2, CCR7, DDX39B, FYB1, CRLF3, GRINA, GP1BA, RWDD1, RBPJ, PTGDS, MCOLN3, CTSW, SIPA1, SEC14L1, SMG1, TOB2, BST1, TSPAN33, ALG3, IFIT1, NAMPT, TENT4B, PRP4K, HMGA1, PDE6G, ZFR2, ATM, PIGH, PLAU, FBXL6, TNFRSF1B, EPS8, FCER1A, VPS16, CKB, CNTRL, BSPRY, QTRT2, SACK1H, ITGA4, ADAM23, ZNF565, PRDM1, FLT4, IGFBP5, RAB21, LYN, EMP1, UNC119, JUP, HHEX, AKR1B1, ASF1A, NLRC3, KLF5, ARRB1, RGPD6, OLFM4, GUCY1A1, TLK1, EIF5, ZNF721, LMTK3, FZD6, SYT11, THEM4, BCL2L13, FBXO11, IP6K2, ATG101, ASGR2, MACROH2A1, SNX29, FYN, ARHGEF3, BRI3, ZNF773, DMXL2, AKAP19, ATP6V0A1, BICRAL, RPUSD3, CD83, ACTG1, ADM5, MYL5, PRDX6, CAPN5, TRIM22, RECK, N4BP2, DNAJA1, SLC22A4, MYB, PLIN2, NET1, HIPK1, TYROBP, SCO2, ZNF331, MCOLN2, RAB11FIP2, NRGN, MYL12A, MYO16, NINJ1, CDKN2C, SIGLEC10, INTS9, H2AC15, PTGS1, DEXI, TRIP6, AFAP1L2, MED30, BTG3, ASAP2, SLC9A8, DGCR2, RMND5A, WDR48, MOB3C, MAFB, TIGAR, SHISAL2A, TNFRSF21, MKNK2, INIP, GNAZ, ZMYND15, ATAD2, COL9A2, MRPL2, WDR5, MED13, PRR5L, GTF2E2, RNF167, AHCY, DNAJB1, PTPRM, C5AR1, ALDOC, EPAS1, NAA20, CCNG2, STN1, JAM3, CENPU, PPARGC1B, UGP2, SLC43A2, CASP4, EGR2, AZIN1, HSPA14, MYO1D, EPHB4, SIK1, KCNIP3, CHD1, ABLIM3, COLQ, EXOSC9, TAP2, C12orf42, IKBKE, AK2, HELZ, BFSP1, FOXO3, HSF4, CREBZF, THUMPD2, SCFD1, MS4A7, ETF1, CLEC1B, DNAJB14, PRPF4, ACTA2, CALM3, SEC62, LRP5, SLC29A1, ATP8B2, MZB1, NMRK1, WARS1, ZNF263, SOCS4, LTV1, MMP25, BTN3A3, CD300C, CHD7, AVPI1, FLI1, TINF2, PLEC, GDI1, POGLUT3, CABP5, YTHDF3, PVALB, BNIP1, RPGR, SLC8B1, NHERF1, PER1, CYP27A1, ARHGAP9, MED6, CD40LG, TRPV2, MPHOSPH8, MLKL, WEE1, ELP3, RELB, TBCK, SEMA3A, METTL23, NDEL1, CDA, CTPS1, TIGIT, SREBF1, MIDEAS, DDR1, CLEC4A, SUPT6H, FAXDC2, ELF2, COX10, NFKBID, TFIP11, PLCH2, NSUN4, NDST2, H1-2, RASSF5, RAP1GAP, E2F5, CD96, DTHD1, CCDC25, VCAN, RTKN2, SERPINA10, CALY, SWAP70, UNC93B1, LAP3, ZMAT2, MTURN, IRF2BPL, HMGXB4, SLC38A1, NOP10, RXRA, RPF2, HDHD3, MARCKS, ZNF407, TMED10, ZNF462, PF4V1, BCL2L2, SERPINA1, MAP6D1, RIOK1, FFAR2, GPRC5C, ATP6V1H, SRPK2, POLDIP3, TNFSF13B, TARP, CLEC7A, KCNMB4, VPS37D, ZDHHC16, KLHL28, TNFRSF4, SNIP1, CD19, SLC5A3, CLDN5, BCL3, TP53INP2, OSTF1, CNN3, PARD6G, DNAJB11, CFAP298, ZNF680, AHNAK, UBE2A, DLEC1, WRN, PEAK1, CDC42EP4, CHLSN, IL18BP, TMEM126B, NBN, ATL2, IL7R, PRR7, IL12RB1, NRBF2, WHAMM, DRD3, PPP1R15A, ESCO1, GZMH, MCAM, TLR4, NRDE2, DDX21, TMEM123, TMEM71, RCBTB2, PPP2R2B, DOLPP1, UBR5, H1-4, CHD2, NQO2, FAM13A, MUC1, VPREB3, CCSER2, CSNK1E, MAP1LC3A, QPCT, PISD, POLR1F, FXR1, RAB37, DENND3, FBXW7, MTA1, CD1C, ATXN2L, TDP1, CMTM4, H4C6, ATP9A, LBH, TUFT1, COPS3, CEP44, MLLT6, SNURF, FBXO22, CANT1, ADGRE3, H4C5, USP30, PFN2, CYBC1, LDLRAP1, ZSWIM7, CDK6, ANKRD54, UBL3, CHKA, DUS3L, CDC5L, EIF4H, GIMAP6, PPP3CC, TAF4B, AGO2, CMTM5, ALOX12, PHACTR1, GSTT1, MTLN, PIK3CA, EIF2AK3, RNF135, THEMIS, TTC39B, ARHGEF4, CD226, SPTY2D1, ST8SIA1, RASGRP1, ALDH3B1, NR3C2, CLDN7, ANKRD24, KLHL21, BAIAP2L1, NDUFAF5, DCTN4, CSE1L, MTCL2, NEK7, CD163, PECR, C11orf96, PFKFB4, JADE1, BEND2, JMY, MITD1, MAPK8IP3, NUP214, VPS13B, IGSF6, HMGCR, POMT1, KYAT1, GNLY, CALD1, LYAR, ARHGAP45, ACRBP, LRRFIP1, NCAPD2, CD93, RPA1, IL1RAP, KLRC1, NPDC1, KRABD3, ATXN1, CA2, PDIA5, MOK, CD14, RFX2, IL17RE, CCS, RCN1, RHBDL1, TNF, FARP1, MFSD1, LRFN3, RBBP6, PRKCB, CXCR3, RIN2, HMOX1, WBP4, IL18RAP, GAS7, OSM, CKMT2, NUDT14, CEBPG, SAMD9L, RPRM, FOXO1, RHEB, MAOA, KCNK6, ARAP1, CXXC5, DUSP10, IFI16, ARHGEF7, H1-10, SLCO3A1, PLA2G7, CD48, ZDHHC11B, DNAJC25, MYBL1, CPNE1, GNL2, EMILIN2, CAST, CCT6B, TCL1A, P2RY13, MSL3, CELSR2, YTHDC1, AHCTF1, ARID4B, CAVIN2, RGPD5, BICRA, MDK, STX1A, UBASH3B, CD63, DGAT1, PDHB, F2R, CCND1, RAB30, NFX1, OPLAH, ANKRD36B, RAB5C, HBEGF, CSTF3, TMEM158, LDLR, RESF1, CSTA, DDX27, RHOBTB3, ERMN, MRFAP1L1, ABCD1, GNG11, CHMP6, DUSP6, KLF4, IRF2BP2, RUFY1, HMGCS1, GSPT1, SLC2A8, HLX, CDH1, P2RY8, PER2, ANKRD20A1, TGS1, SFMBT2, SULF2, RBMS1, PLEKHO2, CALML4, MED16, POMGNT2, CD4, MAP3K7CL, BCLAF1, TNFSF4, DYSF, GIMAP4, SASH1, COXFA4L3, IQGAP2, IFI30, CSF3R, LKAAEAR1, SIPA1L2, C19orf38, LMTK2, CPT1A, NAIP, ENY2, UBE2D3, FBXL16, S1PR5, DUSP2, BIRC7, CTLA4, MGST3, ING2, HBG1, CD69, GEM, KRT72, ATP2B4, TOR1AIP1, TSPAN5, NRP2, CARNS1, PANX2, ENOSF1, DHCR24, IL1RN, TREM1, MLLT10, C20orf204, POLR1C, CCL3L1, WIPF1, N4BP2L1, IPCEF1, RASSF6, AHSP, C1GALT1, RANGAP1, PSMB8, PSD4, ZNF467, ABHD3, GPBAR1, IL17RB, RNF19B, CD59, SLC2A4RG, PI16, HSPA5, PDE6D, IL12A, ZNF704, RAD23B, BCL2L11, KYNU, ZC3H4, GLS, APOBEC3F, SYTL4, EFHC2, LSR, MPI, CYB561D2, CHN1, IER3, ACVR1B, XRCC5, RAB25, HSP90AA1, TTC27, CASP6, SKA2, CMTM2, H1-0, MSC, CCL5, NT5DC1, DNAJB6, RAE1, MEI1, PABPC1, RTBDN, NCCRP1, HLA-DPB1, IFITM3, ALOX5, LAIR2, DUSP8, RSAD2, PSMD9, ARHGEF6, EDAR, RMDN1, PTPN12, ITGB3, H2AC19, ST14, CLIC4, CUEDC1, NAA16, PSMB10, ELAPOR1, BRSK1, LILRB4, H2AZ2, NOD2
Column: 41467_2017_2688_MOESM4_ESM.xlsx-fc_1_5_q_0_05-Supplementary_Dataset_2_Gene_expression_profiling_Differentially_expressed_genes_comparing_T-PLL_cases_to_healthy-donor_derived_T-cells
Caption: 70 T-PLL exhibited a differential expression (fold-change (fc) > 1.5, q < 0.05) of **2**  Supplementary Data 2

Genes (1662): SEC14L1, C6orf136, GADD45B, CYSTM1, ATF3, DAB2, RALBP1, CTLA4, BCL2L2, MS4A7, ATP8B2, ARID4B, BTN3A3, NCKAP5, DENND2D, PI3, DNAJC13, CLEC16A, EVI5L, CWC27, CAPN5, SLC8B1, INIP, SERPINB6, PCMT1, OAS2, TKT, RANGAP1, CBLB, ABLIM3, PRKCB, CYC1, TMEM140, PGGHG, GAB2, DBNDD1, MBIP, DLG4, TSPAN18, MS4A6A, ZDHHC23, RAB33A, TBCK, RESF1, TUFT1, ALDOC, GRAMD1A, ZNF503, C12orf75, MBOAT7, TNFAIP8, SPMIP8, RPGR, JUNB, RIPK3, IFIT3, RMND5A, EMP1, FGR, NEK7, H2AC21, NFKB2, RHBDD2, UBE2D3, MMP25, DDR1, SLC1A5, UBE2L6, SLC6A6, CD40LG, SMIM13, MAP1S, MPZL2, FCGRT, KIF20B, PTP4A2, CRLF3, CALM3, IFNGR2, PTPN13, RASGRP1, KLF10, THEM4, ZNF618, ACVR1B, KLHL18, HHEX, RPL26L1, AK2, BUB3, ZNF217, PIGK, AIF1, GPCPD1, AHNAK, YAF2, C8orf76, F13A1, MXRA8, ERBB3, P2RY13, SV2B, ST8SIA1, TGFBR3, AZIN2, KCTD12, IL2RB, PTPRO, BST1, MRPL13, AVPI1, CHGB, PDRG1, CELF2, RPRM, WWC1, H1-2, ZMYND15, PATJ, CD3D, PAQR7, PLEKHF1, SREK1, POLR1C, DNAJA1, SRPK2, ANXA11, APOBEC3A, BMF, CREBL2, HAGH, FGD2, STK39, CD1D, RSU1, MASTL, UBASH3B, RWDD1, ARIH1, CEBPB, PRR7, EIF3B, PELI1, PPIE, CTTN, MYT1, IL7R, ITGAL, NANS, ZBTB16, ITM2A, USP30, MACROH2A1, GP9, NRP2, DNAJB1, MAOA, HBB, EVI2B, CAST, CEBPD, ADNP2, RANBP2, RB1CC1, UNC119, HCAR3, CHST15, FAM20C, CMBL, CASP8, HSF4, TMEM200A, COL6A1, RAI1, F12, CNST, KLRD1, CD160, EAF1, HBD, SNRPC, ATMIN, FHL1, CNTNAP1, TCL1A, THUMPD2, CWF19L2, GBP4, CDC42SE2, IL17RB, MTHFD1L, BLK, POMT1, SYAP1, MTSS1, OSBPL8, KDF1, H2BC5, CAMK1, PTP4A3, GALR2, TSPAN9, CHD2, ITPRIP, HOPX, FFAR2, HBM, FCER1G, CTSW, RNF135, SYPL1, WHAMM, H1-0, PWWP2B, KIAA1671, FUBP3, ANTXR2, SLAIN1, ZNF385A, DENND6B, SLC25A24, KLF5, AKAP19, MYCBPAP, SYTL4, TIGIT, FAM111A, CDA, AHCTF1, SASH1, SETDB2, AQP9, SLX4IP, NSUN4, GRB2, LPAR5, SPINT1, PYHIN1, EEF1A2, H1-5, ZCCHC7, CIRSR, SLC7A7, ECD, DUSP2, UGP2, NECTIN2, TSPYL5, TOM1, SYN1, IPCEF1, TXNDC11, RGS1, DMRT2, RELT, SPRYD3, IP6K2, CCNDBP1, ACVR2A, YTHDC1, PSMD12, EIF4H, UBAP1, NRAS, GIMAP1, FXR1, EPAS1, UBE2A, FURIN, ANO6, SIRPG, SNX29, TP53BP2, SLC43A2, NDEL1, WDR48, VAPA, STX1A, WBP1L, POP5, ABHD3, LIMS1, MLLT10, POLR3H, KLHL21, GNL2, DKC1, PTAFR, PTTG1IP, MED26, IL18BP, BSDC1, HK3, ZC3H12A, CDC14B, RBL1, MED6, ARMC1, MAGEF1, PLCH2, UBAC2, DNAJC3, SAMD14, VCAN, NR1D2, GIMAP6, NCAPD2, ZCCHC8, BASP1, HLA-DPB1, AGO2, GMNN, DGCR2, SLC18B1, C4orf46, REC8, FLNC, ZNF263, UBE2D2, RASAL3, STYX, ARHGEF3, ANXA5, GIMAP4, SEMA3A, HIPK1, SLC11A1, DKK3, C20orf204, HEATR5B, PSD4, TRAPPC1, H2AZ2, RABEP1, PLPPR2, CTSZ, VWCE, MCOLN2, RAB29, HNRNPLL, EPG5, WEE1, STRAP, MTURN, RETREG1, NCAPG2, CAP1, PAOX, LST1, CYP46A1, CFAP298, PLA2G7, CDK7, TYROBP, SIRPA, NFKBID, RAB5C, RIPK2, SELENOO, OSCAR, SUSD4, H2AC6, H2AJ, ZNF292, LCK, PRP4K, LILRB4, EOLA2, ZBTB9, LTBR, CD300LF, UBA7, SAP30, TIMP1, VPS37D, CCT6B, TRPC1, PDLIM1, FGF9, CLEC1B, H2BC26, CUX1, SYK, CD44, KDM4B, TNFRSF4, NFKBIB, MYL5, CMTM4, DHX8, CXCL8, URGCP, ENPP2, ROGDI, RELB, ATG14, PSMB9, POMGNT2, ASF1A, ZNF773, ADAP2, TMEM115, PFN2, RRAGD, CALD1, MIB2, MEOX1, ATP6V0B, ADGRE3, C1orf21, LRP1, FCN1, PER2, SOX8, TLE2, MITD1, WDR1, PAM, HIVEP2, NQO2, SLC35F2, ST6GAL1, PRF1, ALDH3B1, CA2, BLVRB, SREBF1, NOCT, NDUFAF6, MTERF3, SUCO, TLN1, AP1M1, NXPE3, GBP2, DCK, NSG1, TNPO1, ING2, VAV3, DYNC1LI2, PHC2, RAPGEF1, P2RY8, GNLY, SLC25A43, JMY, SNIP1, PPP1R14B, SVBP, MMD, NAA30, SLC2A4RG, PTGS1, COMMD10, SLC35A2, CSTA, DDX39A, WARS1, RAB11FIP2, EOLA1, RCE1, FCAR, UBQLN1, DOLPP1, PIGA, ITGA2B, EIF2AK2, PIM3, NCOA1, C12orf42, IFTAP, RASSF2, SELP, STXBP3, GZMA, ZBTB21, FAM170B, CD163, ATP6V0E1, DYNC2I2, HNMT, FAM131A, ZDHHC1, FEM1C, SERPINF1, TMEM176A, ZBP1, RIMS3, SYTL2, CANT1, TFIP11, APOBEC3F, TTC39B, FCRL3, TMEM71, SWAP70, TENT5C, OTUB1, AFAP1L2, RPL8, FAM216A, STAB1, CHERP, CNN3, MCOLN3, PLAGL2, ADRB2, TAP2, RAB11FIP5, PNPLA8, ZNF154, FUCA1, NT5DC1, NRDE2, RAB21, IGSF6, CFP, POLDIP3, CRB3, GALM, EOMES, EIF4A3, AGFG1, KLF4, NR3C2, SERPINA1, USP42, ZHX2, TRIM22, RAP1GAP, EXO5, REL, GDPD5, CENPK, PHACTR1, HAMP, RGPD3, PLEC, PRPF4, PDLIM7, MAP1LC3A, PLIN2, RNF213, UBE2L3, CXXC5, MARCHF5, CTHRC1, SPI1, SLC38A1, DBNL, ARHGEF6, MTCL2, KBTBD6, TMEM123, RLF, SIGLEC10, SLTM, CFD, ZBED3, GASK1B, CTSD, LONRF1, CXCR2, MRFAP1L1, GNAZ, MXD1, ZNF680, ZNF672, ANKRD36C, LRRC25, GIMAP8, BTG3, LY86, LDOC1, REEP5, ZBTB10, DGKA, PHLDB3, DTHD1, MPI, CEP95, DDX21, GET4, MRFAP1L2, DCAF4, NFX1, PLBD1, MSC, NHERF1, NRGN, AZIN1, CHN1, KYNU, FARS2, IL1RN, LDLR, TRIP6, TAF4B, ANPEP, BTN3A2, BRI3, TNFSF12, HSP90AB1, PPP1R18, ZDHHC16, CD19, CD300C, ADGRE2, WDR43, FAM53C, MAP3K2, HMGN4, SLU7, PTPRA, H2BC11, DEAF1, PHACTR2, HSPA14, APOBEC3G, RIN2, CEP170, ACACB, TMEM125, H1-10, SLC37A4, CMTM2, STAT1, NET1, MKNK2, ASIC1, KCNQ2, NAA20, NCCRP1, CD84, SAMD8, NUDT14, CR2, CD83, TUBB1, MYB, GPBAR1, RBM39, DISC1, CPNE1, FPR2, PDHB, DUSP6, EDEM1, TSPAN33, RNF130, PPHLN1, MAP3K20, SLC25A44, SLC5A3, ELP3, AP1M2, SEL1L3, FAM91A1, SLC29A1, LSR, MAFB, TNFAIP2, LY9, FCMR, DENND4A, ICA1, RND1, CD79A, HBG1, PDE6G, MYL12A, HES4, RUFY1, GEM, AIF1L, EFHD1, SAMD9L, MTF1, CDKN1B, AGMAT, LAT2, FOXO1, HIF1A, FAM120B, AHSP, PFKP, CDS1, ATP9A, SLC23A2, SAXO5, RO60, DENND3, MAPK8IP3, DNAJB6, ADM, PABPC1, ALOX5, PLK4, FSCN1, NDST2, SAR1B, ALG3, NFKBIE, ARHGAP30, RBPJ, KLF12, EDAR, ARHGAP25, BCL2, PLCXD1, STAT4, ELK4, ITGA4, COL7A1, NKG7, LMNA, CDKN1C, ATF2, TENT4B, MAF, NECAP2, CCDC92, RNF167, SMG1, SNAP23, TGFBR2, CTC1, CD8A, CCNT1, PPBP, POLR1F, SLC26A11, ARL6IP5, JADE2, CACHD1, DUSP8, TSPAN4, TSPYL2, EPS8, SLC31A1, DDIT3, THEMIS, AKAP7, ACSBG1, NINJ2, ARL4A, PXYLP1, NEU1, CDK11A, TIPRL, ANKFY1, KLRC1, POLB, CENPU, NFKBIA, GNA11, RBMS1, BUD31, CCSER2, STN1, TCN2, FPR1, TRIM38, FLOT2, CIBAR1, CSTF3, BMP6, SLAMF6, MCAM, TP53INP1, NLRP3, VPS37B, SNRPA1, TRIB1, GPR65, ARHGEF18, ABCD1, LY6G5C, SAMD3, MBNL1, AKAP11, OCIAD2, MARCHF2, KMT2E, MAPK13, ST14, PPARGC1B, FBP1, TNF, RAE1, NFE2, RAP2B, SSBP4, GARIN4, AQP10, ADAMTSL4, BNIP1, SEC62, HOOK2, TAGAP, PDE6D, ASB1, IL12RB1, NOAZFP, COQ10A, ANXA2R, MARCHF6, CABYR, CSNK1E, TSPAN32, BLOC1S4, DNM3, ZNF683, H2BC4, ARHGEF16, ARFGEF2, DAAM1, WBP4, MACO1, CSE1L, ZC3H4, ZSWIM5, ZNF644, CDKN2C, TFG, PLLP, FARP1, IRF2BPL, SUPT6H, ANK1, CLDN5, GNG11, PRMT2IP, TIMP2, ARHGAP45, FZD6, DECR2, RASSF6, HNRNPU, PABPC3, CARD11, ATXN2L, ALAS2, RBPMS2, TMEM126B, WASF3, HMGA1, ZMAT2, GIMAP7, AHCY, PEAK1, HOMER3, SLC22A4, IER3, YES1, RBBP8, EOGT, ARMC5, PDIA5, ITGB3, MLKL, TRAK1, LGALS3BP, KCNJ2, FOXO3, SPOCD1, AKR1B1, CALM1, TPRG1L, OSM, ITK, SH2B2, HILPDA, PRR5L, ITGB5, KLF6, ZNF462, HOOK1, CHMP6, SESN2, ENY2, CARNS1, OPLAH, SOCS4, FYN, OSGIN2, CLIC4, BCL11B, SPATA2, DPAGT1, P2RY2, ZFP36L2, CLIP4, LKAAEAR1, ASPH, EBLN2, C19orf38, ADGRG1, ATL2, RHOQ, SUPT20H, H2AC25, PRRG2, PRPF40A, LILRA2, IQGAP2, ADAM10, JUP, FCGR2A, TSG101, ANKRD36, ZNF831, SCFD1, FCER1A, MRPL22, CCS, MPHOSPH8, GRN, CALY, CXCL2, IER5, CA4, MT1F, ZNF704, ANKRD36B, TLK1, TRAF3IP3, CDH1, GPAT3, EDA, DMXL2, MORC2, IL1B, IFRD1, CDH23, HSP90AA1, RNF19B, ACSL1, SLC25A36, SRPRB, FBXW7, SSH2, ZDHHC11, ADIPOR1, ENOSF1, HCK, PI16, CASP6, H1-4, EEF1B2, DLEC1, SLC3A2, LRIG1, CLBA1, PRDM1, HK2, PLAA, SAT1, MYO16, PRR36, RHOBTB3, DNAJA3, NCK2, TMEM63B, DRD3, KCNK6, CR1, PER1, DEXI, OAF, DUSP16, COCH, LCLAT1, RBBP6, NUP214, UPF2, CXCR6, TP53I3, CASP4, NOD2, LDLRAP1, MED16, ARHGAP32, ASAP2, APOE, PHF20L1, ADAM23, LMTK3, TSPAN5, NUP54, PPP2R2B, ATG101, NSMF, TMEM33, FAM13A, CD34, SPATA2L, ATP2B4, GUCY1A1, NAIP, MYADM, DUSP10, ZBTB14, ESCO1, LAIR2, LAG3, IRAK3, C19orf12, MRPL20, SCGB1C1, KIFC2, CD9, RAB27B, SNX17, FAM209A, HKDC1, CD1C, CXCR4, TUBG2, SLC40A1, METTL23, CMTM5, GIMAP2, S1PR1, KCNIP3, HMOX1, FBXO11, ANKRD13D, SPTBN1, TRPM2, EXOSC9, MIDEAS, OSTF1, THAP11, SMAD5, SELL, H3C4, FLI1, BCL2L13, FOXP1, COPS3, LILRA5, IL18R1, PUDP, LILRB2, MFSD1, WDR5, NEDD4L, MDFIC, SCD, PTBP2, IL10RA, CTDSPL, FAM133B, S1PR5, CST7, MEIS1, YBX3, RTKN2, DNTT, POLR2A, CD53, CCNK, ARPC5, RBP7, GALNT3, PPP2CA, DHDH, OSER1, TNFRSF21, TFEB, SLC15A3, LRG1, SLC46A3, EPHX2, PANX2, RTBDN, IL1R2, PLAU, PEAR1, PILRA, GTF2E2, NDUFAF3, DNAJC25, MRPL15, LRP5, SEC14L5, PLAAT4, EFHC2, FYB1, CYB5R1, RAB25, PTCRA, RUNX2, HSPA5, IL32, UNC93B1, ASGR1, CAVIN2, BYSL, CEACAM8, ATP6V1H, SEPTIN4, ABHD5, SERINC3, ATF4, RAB27A, DNAJB9, ACSL5, TRIM5, CATSPER1, ZNF331, ZNF185, ARHGAP27, ETF1, ABHD15, ZC3HAV1, KMT5A, FCRL6, CD14, TPM1, DNAJB14, ATG2A, DAPK1, CDC42EP4, PLPP1, DHRS1, E2F5, TIMM44, ACAT1, TRAF4, PAK1IP1, KCNA3, SF1, LRRFIP1, MSL3, RAB2A, RAD23B, UMAD1, CIPC, VPS16, RNF214, BLMH, ADM5, TREM1, SBF2, ELP4, JAM3, ERF, TNFSF4, MTARC1, CALHM6, HLX, SQLE, IRF6, JADE1, FGD4, TMEM51, EIF1B, MARCKSL1, RHBDL1, LDB2, BAIAP2L1, ZDHHC11B, PCED1B, CD69, GPR162, IRF2BP2, GP1BA, ATM, N4BP2L1, DYSF, ABLIM1, CLEC2D, CCDC102A, SNX25, WDR7, PIK3CA, CRISPLD2, HINFP, NOP10, BEND2, MTO1, IER5L, A2M, IFITM3, GARS1, CD2, KCNMB4, CMTM7, PSMB8, ACSL3, PRAM1, PDE5A, ZNF792, ECHDC3, CDK6, CCM2, CREBZF, EGR1, ZNF10, BIRC7, N4BP2, HSPA1B, NPDC1, SETD1A, IMPA1, SELENOM, KYAT1, TCEAL9, OLFM4, IGFBP5, COQ2, GZMK, MBP, TNFSF13B, SELENBP1, ACTA2, CKMT2, FBXL16, ESYT1, KRT72, ERMN, G0S2, ADTRP, MAFF, BIN3, ELOC, TP53INP2, BRWD1, IL17RE, IGFBPL1, CCR7, FLT4, EMILIN2, NINJ1, COTL1, FOXJ1, TET2, IFI16, MYO1D, MGST3, TTYH3, SLC31A2, MAN1C1, CCDC25, CPQ, PPP1R15A, TENM1, ALPL, UBE2H, MED23, RAB11FIP1, SIPA1, TTC27, DBN1, PARP2, TIGAR, GIMAP5, C1GALT1, IQCC, IFT20, BCLAF1, ZNF559, CDR2, ARRDC5, HPS3, SULF2, RRP15, OLFM1, PECR, ATP6V1B2, RAB37, MOK, REG4, ANKRD24, NMT2, ITGAE, MID1IP1, ITGB1, CELSR2, TMEM116, PLEKHO2, SLC30A1, POGLUT3, PLEKHA7, EVI2A, GBP3, ANKRD54, RHPN1, CNTRL, MOB3C, RNF10, SERTAD1, ZNF101, ITGAX, TRA2A, VRK3, LMTK2, JAKMIP2, IFIT1, LRATD2, CYP1B1, ITM2C, STAP1, ZBTB43, RILPL1, WDR90, EP300, PFKFB4, UTP15, RBL2, ITSN1, CD63, VPREB3, BCL3, QTRT2, CA1, GPR3, PELO, IL1RAP, SGPP2, CHLSN, SMPDL3A, RPA1, TUBA4A, MCM4, PPP6R2, DHCR24, FBXO22, MEI1, MYLK, TREML1, GNB2, GLS, RWDD2A, YOD1, IL16, CHD7, MAN2B2, F2R, TLR4, CASP1, INF2, TGS1, GBP5, COX10, VENTX, PISD, ELF2, TAGLN, VCL, CEBPG, GZMH, TWSG1, ID3, STOM, LTV1, RGL4, SMOX, HDHD3, HCLS1, ABHD17B, CRY2, ELAPOR1, MUC1, SP110, CEP44, RPUSD3, EDN1, ATP1B1, ARID3A, LEPROTL1, PRMT9, CD48, MTPAP, AGR3, GPRC5C, MAP3K7CL, EPHB4, TXNRD1, SLC5A6, CREB5, PLXNA4, NOP16, PJA1, CXCL16, PUM2, WIPF1, CA5B, PRPSAP1, PRC1, DNAJB11, RGS18, TNFRSF1B, EGR3, GRINA, ARAP1, SHFL, AFDN, CREG1, CYP4B1, CYP27A1, GYPC, ACRBP, ABCC4, TOR1AIP1, TFB2M, MAP6D1, VNN2, CBLL1, RCBTB2, MAFG, RIOK1, SLC2A8, HCST, DHDDS, PDE4B, CTSF, TUBB6, SIAH1, ETS1, GCAT, TMEM176B, RAB7A, RINT1, ARHGAP24, ASGR2, JAK1, C17orf58, CHKA, ZDBF2, ACTN1, BMPR1A, SLC9A8, INTS9, JAG2, CCR1, SRGAP2B, ABCF1, CDC5L, TBC1D4, CARD8, LTBP4, KPNA2, TLCD5, USP3, COLQ, ZFR2, TNFSF8, FMNL3, HBEGF, HAUS8, FCER2, NAMPT, PSME4, APPBP2, MTLN, ATXN1, CABP5, RBM33, IFIT2, CYBC1, LRFN3, RCN1, ZNF407, SFMBT2, ARHGEF7, ATOSB, SERPINA10, PPM1B, RFX2, ATAD2, UBASH3A, DIPK2A, DDX27, VWF, CSNK1D, PIAS2, BFSP1, KLHL28, PPP3CC, EIF4G1, SHISAL2A, TDP1, PGRMC1, CDC50B, HPS6, RAB30, HROB, YBX1, SERPINB2, RPA2, MERTK, SYT11, ING3, CCND1, MCM2, CKB, CD96, MORF4L1, ARHGEF37, PLXNB2, TLR8, JAZF1, GPER1, ADM2, TPST2, PTPN12, SLCO3A1, SACK1H, LYAR, MED30, ABTB3, EZH2, ATE1, TST, C11orf96, EPCAM, KIFC3, ATP2A2, ALOX12, ARHGEF4, BICRA, TOB2, ANKRD53, CLEC7A, ZBED5, ZDHHC9, YTHDF3, HBE1, DIAPH2, BCL6, XRCC5, CXCR3, IL12A, ZNF326, SIPA1L2, EIF2AK3, BAZ2B, E2F3, PAICS, BLTP3B, CD4, DTD1, EHMT1, PVALB, GRAP2, MBTD1, ATXN3, WRN, INO80D, MPZL3, CDC14A, ZNF483, CYB561D2, EMC8, P2RY10, LAP3, NBN, SHTN1, TCERG1, AHR, FGFBP2, GABPB1, MTA1, PARD6G, PRDX6, MICB, TRPV2, ZNF165, ITPRIPL1, UBR5, KLHL22, RRP12, ZNF212, SH3BGRL2, MAIP1, INKA1, PF4V1, LYN, HMGCS1, ZNF467, HELZ, CSF3R, IL23A, COL9A2, QPCT, BCL7B, CD226, S100Z, MYC, FAXDC2, SPAG1, RMDN1, CDH6, BAG4, BRD1, DUS3L, SPTY2D1, RNMT, PLAUR, HLA-F, SIK1, CXCL5, CPT1A, BCL2L11, MZB1, CHM, BICRAL, C5AR1, VAMP3, ZFP36L1, PIP4K2A, RSAD2, LINS1, GAS7, MRPL2, NAA16, SERPINE2, TMED10, YWHAE, PIK3R1, FOLR3, IGSF9B, IL18RAP, NDUFAF5, LNPEP, NMRK1, CHD1, PBX1, NCF2, TGFBI, MBOAT1, ARHGAP9, CLEC4A, POU2F1, M6PR, TRADD, DNAJC27, SGK1, DDB1, SAR1A, PTGDS, BRSK1, IFI27L2, RUNX1, RPF2, DACT1, CFAP20, CKS2, TYMP, RHOB, RECK, ZNF721, SCPEP1, MAT2B, H1-3, EIF5, LY6E, SPARC
Column: 41467_2017_2688_MOESM4_ESM.xlsx-fc_1_5_q_0_05-Unnamed_4
Caption: 70 T-PLL exhibited a differential expression (fold-change (fc) > 1.5, q < 0.05) of **2**  Supplementary Data 2

Genes (29): GNG11, PPBP, SEC14L5, PF4V1, CTLA4, MMP28, ITGA2B, AKAP19, GP9, CMTM5, NRGN, F13A1, AQP10, BEND2, MYLK, TREML1, SYTL4, CABP5, TUBB1, ITGB3, VWF, PTCRA, CXCL5, SCGB1C1, PTGS1, BMP6, SELP, CAVIN2, CLDN5
Column: 41467_2017_2688_MOESM6_ESM.xlsx-b_Overlap_with_GEP_array-Supplementary_Dataset_4_Differentially_expressed_genes_according_WTS_data_set_and_overlaps_with_GEP-array_based_analyses
Caption: Whole-transcriptome sequencing (WTS) of 15 T-PLL vs. **4**  Supplementary Data 4

Paper: PMC5814445 (part 6 of 7)
